Paper: PMC12882118
Gene lists read by software from the paper's tables and supplementary files (Rummagene). Names were converted to human gene symbols, whatever the organism studied; row order is not kept.

Column: 12903_2025_Article_7638.nxml-Table_1-Antigen
Genes (7): IL10, FOXP3, STAT3, CD163, IL17A, CD8A, CD4
